Paper: PMC6209201
Source: Rummagene, which extracts columns of genes from supplementary tables. Genes are given as human symbols even where the study used another organism, and not in the table's order.

Column: pone.0205496.s006.xlsx-S4_Table-Gene_name
Caption: proteins. About 50% of proteins listed in the ExoCarta were detected in each sample (**S4 Table**)  The presence of exosome proteins listed in the ExoCarta in sample extracted by four different methods.(XLSX)  Click here for additional data file
Genes (100): A2M ACLY ACTB ACTG1 ACTN4 AHCY ALB ALDOA ANXA1 ANXA11 ANXA2 ANXA4 ANXA5 ANXA6 ARF1 ATP1A1 BSG CCT2 CCT3 CCT5 CD63 CD81 CD9 CDC42 CFL1 CLIC1 CLTC EEF1A1 EEF2 EHD4 ENO1 EZR FASN FLNA FLOT1 GAPDH GDI2 GNAI2 GNAS GNB1 GNB2 H4C1 H4C14 H4C2 HSP90AA1 HSP90AB1 HSPA1A HSPA5 HSPA8 ITGA6 ITGB1 KPNB1 LAMP2 LDHA LDHB LGALS3BP MFGE8 MSN MVP MYH9 PDCD6IP PFN1 PGK1 PKM PPIA PRDX1 PRDX2 PTGFRN RAB14 RAB1A RAB5A RAB5B RAB5C RAB7A RAB8A RAC1 RAN RAP1B RHOA SDCBP SLC16A1 SLC3A2 STOM TCP1 TFRC THBS1 TKT TPI1 TSG101 TUBA1A TUBA1B TUBA1C UBA1 VCP YWHAB YWHAE YWHAG YWHAH YWHAQ YWHAZ

Column: pone.0205496.s003.xlsx-S1_Table-Unnamed_1
Caption: 20 most commonly identified exosome proteins deposited in the ExoCarta database [9] was analyzed (**S1 Table**)  List of 20 most commonly reported exosomal proteins according to ExoCarta database: The similarity between human and bovine amino acid sequences.(XLSX)  Click here for additional data file
Genes (20): ACTB ALDOA ANXA2 ANXA5 CD63 CD9 EEF1A1 EEF2 ENO1 GAPDH HSP90AA1 HSP90AB1 HSPA8 LDHA PDCD6IP PGK1 PKM SDCBP TSG101 YWHAZ

Column: pone.0205496.s004.xlsx-S2_Table-Gene_name
Caption: culture supernatant from FaDu cells (proteins identified in each fraction are listed in the **S2 Table**)  List of proteins identified in individual fractions 5–8 of SEC separation.(XLSX)  Click here for additional data file
Genes (138): A2M ACAN ACTB ACTG2 ACTN1 ADAM10 AFP AGRN AHSG ALB ANXA11 ANXA2 APOA1 APOB APOC3 APOM ARF3 ARRDC1 ATP1A1 C3 C4A C5 C9 CALM1 CD63 CD81 CD9 CDH13 CFH CFI CFL1 CNTN1 COL10A1 COL1A1 COL1A2 COL3A1 COL4A5 COL6A1 COMP CP CSF2RB DMBT1 EEF1A1 EPCAM F10 F2 F3 F9 FBLN1 FGG FN1 FTH1 FTL GAPDH GC GNAI3 GNAS GPC1 GSN H2AC12 H2AC20 H4C1 HAUS4 HBA1 HBD HLA-B HPX HSP90AA1 HSPA1A HSPA8 IGF2 IGF2R ITGA3 ITGB1 ITIH2 ITIH3 KNG1 KRT14 KRT16 KRT17 KRT2 KRT5 KRT6A KRT8 LAMA5 LAMB1 LAMB2 LAMC1 LGALS3BP LRP1 LTF MSN MYLK NID1 PAH PATJ PDCD6 PDCD6IP PKM PPIAL4A PRG4 PTGFRN PZP RAB10 S100A14 S100A8 S100A9 SDC1 SDC4 SDCBP SERINC5 SERPINC1 SERPINF1 SERPINF2 SHMT1 SLC2A1 SLC3A2 SLC7A5 SNTG2 TACSTD2 THBS1 THBS4 TINAGL1 TLN1 TNC TSG101 TSGA10IP TSPAN1 TUBA1B TUBA4A TUBB TUBB1 TUBB4A UBC VCAN VPS4A VTN VWF

Column: pone.0205496.s005.xlsx-S3_Table-Gene_name
Caption: the MS analysis. The list of proteins identified in each (sub)sample is presented in **S3 Table**  Exosome proteins identified depending on extraction method.(XLSX)  Click here for additional data file
Genes (257): A2M AASS ACAN ACTB ACTBL2 ACTG2 ADAM10 ADAM29 AGRN AHSG ALB ALCAM ALYREF AMOT ANXA1 ANXA11 ANXA2 ANXA5 ANXA7 APOA1 APOB APOC3 APOE APOM ARF3 ARF6 ARRDC1 ATP1A1 ATP1B1 AZGP1 BASP1 BCCIP BLMH BSG C3 C4A C9 CALM1 CASP14 CAV1 CCDC88C CD151 CD44 CD59 CD63 CD81 CD82 CD9 CDC42 CFL1 CHMP5 CLDN4 CLDN7 CLTC COL18A1 COL1A1 COL4A5 COL6A1 COL6A3 CPNE8 CREBRF CSF2RB CSRP1 CSTA CTNNA1 CTNND1 DCD DHDDS DMBT1 DNAH17 EEF1A1 EFCAB7 EFNB1 EGFR ENO1 ENPP7 EPCAM EPHA2 EWSR1 EXD3 EZR F11R F13A1 F2 F3 F5 FBLN1 FBXO7 FGB FGG FLG2 FLOT2 FN1 GAPDH GINM1 GNAI2 GNAI3 GNAS GNB1 GNB2 GP1BB GPC1 GSTP1 H1-8 H2AZ1 H2BC12 H3-5 H4C1 HAPLN1 HAPLN3 HAUS4 HBA1 HBD HECTD4 HFE HLA-B HPD HSP90AA1 HSP90AB1 HSPA1A HSPA8 IFITM1 IGSF8 IST1 ITGA2 ITGA2B ITGA3 ITGA6 ITGB1 ITGB3 ITGB4 ITIH2 ITIH3 ITPKB JUP KPLCE KPRP KRT1 KRT10 KRT14 KRT16 KRT17 KRT18 KRT2 KRT4 KRT5 KRT6A KRT77 KRT78 KRT8 KRT9 LAMA5 LAMB1 LAMB2 LAMC1 LAMP2 LDHC LGALS3BP LONRF1 LSR LTF MFGE8 MROH6 MSN MTMR12 MVB12A MYH9 MYO1B NID1 NLRP1 NRAS NSUN2 PAH PATJ PCDH11Y PDCD6 PDCD6IP PFN1 PIBF1 PKM PLSCR1 PPIA PRDX2 PTGFRN PTPRR PZP RAB10 RAB11A RAB1B RAB4B RAB5C RAB7A RAC2 RANGAP1 RAP1A RAP1B RAP2B RCOR1 RPL18 RPL35A RRAS2 S100A10 S100A14 S100A16 S100A8 SCN3A SDC1 SDC4 SDCBP SERINC5 SERPINB12 SERPINC1 SHISA6 SHMT1 SLC16A1 SLC1A5 SLC2A1 SLC2A3 SLC3A2 SLC44A1 SLC44A2 SLC7A5 SPMAP2L SPRR2E STOM SYN1 TACSTD2 TBC1D5 TFRC THBS1 TLN1 TMEM14A TMEM87A TNS4 TRAK1 TSG101 TSGA10IP TSPAN1 TSPAN14 TSPAN9 TUBA1B TUBA4A TUBB TUBB1 TUBB4B TXN UBC VCAN VPS28 VPS4A VPS4B VTA1 VTN VWF YWHAE YWHAZ ZBTB24
